Paper: PMC13543521
Gene lists read by software from the paper's tables and supplementary files (Rummagene). Names were converted to human gene symbols, whatever the organism studied; row order is not kept.

Column: 13062_2026_863_MOESM1_ESM.docx-1-Marker_genes
Genes (18): CCL1, CCNF, CD1C, CD34, CD4, CD8A, COL1A1, EPCAM, FCGR3A, ITGAX, KLRF1, LAMP3, LILRA4, PTPRC, RGS5, SLC4A10, TPSAB1, VWF
